Source: Rummagene, which extracts columns of genes from supplementary tables. Genes are given as human symbols even where the study used another organism, and not in the table's order.

Genes (10): PIKFYVE, SCML2, ADGRG2, ZNF367, VCL, PBRM1, YOD1, PHF14, PLEKHA1, GATAD2B
Column: ppat.1004070.s001.pdf-0-Target
Caption: appeared at both 4-day post infection (4 dpi) and 7 dpi (Figure S1A in **Text S1**)  Contains 11 figures, 2 tables and supplemental experimental procedures.(PDF)  Click here for additional data file

Paper: PMC3983067
